Paper: PMC11982517
Gene lists read by software from the paper's tables and supplementary files (Rummagene). Names were converted to human gene symbols, whatever the organism studied; row order is not kept.

Column: CTM2-15-e70300-s001.docx-1-Gene
Genes (22): ABHD2, ANKRD65, ANTXR2, CCNL2, CDKN3, EIF3H, GXYLT1, HOXD3, KLHL38, KTN1, LEFTY1, LIG1, MTHFD1L, NLRP2, OR8U3, PIK3C2B, RBM19, RHPN2, S100A5, TM4SF5, TUBB2A, ZNF14

Column: CTM2-15-e70300-s001.docx-2-Gene
Genes (23): ACTR6, B3GAT3, CAPNS1, CDCP1, DCAF17, GLB1L3, KLHL38, KRTAP5-3, MUC12, MUC13, MUC19, OR13C5, OR8U1, OR9G1, PDXDC1, PITRM1, RBM19, RECQL, SCML4, SLC13A4, TM4SF5, TRIM16, UNC13C

Column: CTM2-15-e70300-s001.docx-3-Gene
Genes (16): ADGRD2, ANKZF1, AP4M1, ATP9A, EMID1, FSTL5, HAUS8, KCNH3, KDM4A, KIAA1549, LETM1, NELFA, SEMA6C, TMBIM6, UBALD2, WIF1

Column: CTM2-15-e70300-s001.docx-4-Gene
Genes (12): C2orf42, CIMAP2, DCAF1, DIRAS1, FSIP2, LMO7, OR2L13, OR2M5, SRGAP3, UGT1A6, VSIG10, ZPR1

Column: CTM2-15-e70300-s001.docx-5-Gene
Genes (13): ABCC1, ANKRD28, CIMAP2, EBF2, KLHL41, PKD1L2, PLXDC2, PRCD, PRDM6, PRSS48, PSPN, UGT3A1, ZNF496

Column: CTM2-15-e70300-s001.docx-6-Gene
Genes (60): ANO5, APOL4, ARHGAP23, ARSD, B3GAT3, CAPN10, CCDC110, CCDC146, CES1, CIMAP2, CYP4A22, D2HGDH, EPRS1, ESPN, FCGBP, GRM4, GZMK, ITGA3, KRTAP10-5, KRTAP5-3, LAMB4, LOC101927345, MGLL, MROH2A, MUC12, MUC16, MUC19, MUC20, MUC3A, NEB, OR2M7, OR4C3, OR4N4, OR8U1, OR9G1, P3H3, PDE4DIP, PDS5A, PDXDC1, PIDD1, PPP2R5E, PTPRQ, RABL2A, RAPGEF3, RECQL, RPUSD1, SEC14L5, SKA3, SLC35D2, SLC4A2, SMARCA2, SPIRE2, SRPK3, TBC1D8, TFRC, TP53I13, TRIM35, ZNF208, ZNF229, ZNF799

Column: CTM2-15-e70300-s001.docx-7-Gene
Genes (6): ATP10B, FCGBP, KRTAP4-11, SMARCA2, TM4SF5, UBALD2

Column: CTM2-15-e70300-s001.docx-8-Gene
Genes (103): ADAMTS7, AHNAK2, ANKRD36, ANKRD36C, AQP7, ARHGEF5, B3GAT3, BMP8B, C1QTNF9B, CARD11, CD177, CDK11A, CDK11B, CELA3A, CELA3B, CLCNKB, CYP2D6, CYP4A22, CYP4Z1, DCAF6, DEFB105A, DHRS4L2, DPP6, FANCD2, FANK1, FLG, FRG1, FXR1, GMNC, GOLGA6L4, GOLGA8B, GPRIN2, GYPE, HNRNPCL1, HRNR, HSP90AB1, KMT2C, KRT6B, LCMT1, LILRA6, LILRB3, LPA, LRRC1, LYZL2, MUC12, MUC19, MUC20, MUC3A, MUC4, MUC6, N4BP3, NBPF1, NBPF10, NBPF14, NBPF8, NOTCH2, NPIPB6, NPIPB9, NUTM2A, OCM, OR11H2, OR2L13, OR2L8, OR2T3, OR2T34, OR4C3, OR8U1, OR9G1, OSGIN1, PCDHB10, PDE4DIP, PDXDC1, PLIN4, POTEG, PRAMEF1, PRAMEF4, PRAMEF6, PRKCZ, RASA4, RBFOX3, RFPL4A, RNF216, RSU1, SFTPA1, SIGLEC11, SLC35E2B, SRGAP2C, STEAP1B, SVIL, TAS2R43, TFG, THSD4, TP53TG3, TP53TG3D, TPSAB1, TPSB2, TPTE, TRIM49C, TUBA3E, WDR54, ZNF285, ZNF479, ZSWIM9

Column: CTM2-15-e70300-s001.docx-10-Gene
Genes (17): BBS9, COL17A1, CYP2E1, DMRTB1, DOCK5, EXOSC10, FAM181A, GAA, IMMT, LRRC8A, PATJ, PLA2G5, POLR1A, SEC14L1, SYCE1, THAP9, TKT

Column: CTM2-15-e70300-s002.xlsx-ALT-GENE
Genes (273): ABCB1, ABCC2, ABCG8, ABHD12, ABHD16B, ABO, ACOX2, ACSL6, ACTG1, ACTR3, ADAMTS7, ADAMTS9, ADGRL2, AGBL2, AGPAT5, AHNAK, AKNA, ANO5, ANPEP, APBA3, APOE, APOH, APOL3, ARAP1, ARGLU1, ARHGEF28, ARID1A, ARL15, ASCL4, ATOSA, ATP4A, ATP5F1B, ATP5IF1, BACH1, BANF2, BCL2, BCL2L13, BEND7, BPTF, BRD7, BRWD1, CASP10, CCDC102B, CCDC77, CCND2, CD276, CD2AP, CD93, CDC42BPA, CDK18, CDK6, CDKN1A, CELF2, CEP68, CFH, CHEK2, CHUK, CKB, CLCN6, COBLL1, COL4A2, COQ3, CPN1, CSHL1, CSMD1, CYFIP2, CYP11B2, CYP19A1, CYP2A6, CYP4F2, DAND5, DCAF12, DCAF5, DEF6, DERL2, DHRS9, DIAPH1, DIP2B, DLG5, DMTN, DNM3, DNMT1, DRAM2, E2F3, EFCAB13, EFHD1, EFNA1, EFNA5, EI24, EPB41L4B, EPHA1, ERLIN1, ETV5, ETV6, EYA2, EZR, FAM222B, FAM227B, FCGR2B, FCSK, FGFR1, FOXN2, FOXN3, FRK, FRMD8, FTO, FURIN, GALNT13, GATA4, GGT7, GPAM, GPT, GRAMD2A, GSTM2, GSTT2B, H2BC18, H3-3B, HGFAC, HHIP, HKDC1, HMBS, HMGA2, HNF1B, HNF4A, HPR, HPSE2, HSD17B13, HSPA4, IFT80, IL32, ITGA1, JARID2, JMY, KIFC2, KLF10, KLF14, KLF15, KMT5A, KRAS, L2HGDH, L3MBTL3, LAMA5, LCORL, LDHC, LEPR, LIPA, LIPC, LRRC24, LRRC8E, MACROD2, MAFF, MAP3K20, MAPK10, MAST3, MBNL1, MEF2D, MERTK, MET, MINK1, MIS12, MLH1, MLIP, MLXIP, MLXIPL, MMADHC, MPRIP, MTARC1, MTTP, MYCT1, MYO18B, NEU2, NINJ1, NIPSNAP2, NLRP3, NOL10, NPC1, NRIP1, NRXN3, NSG2, NUP210, NYNRIN, OR5D3, PANX1, PARVB, PATJ, PCM1, PDE4D, PDS5B, PEPD, PGCKA1, PIK3AP1, PKN2, PLA2G12B, PLCB3, PLCE1, PLEC, PLEKHA3, PLEKHA6, PNP, PNPLA3, POM121C, PPARG, PRAG1, PRKAG3, PTBP1, PTCH1, PTPN11, PTPN22, PTTG1IP, PXMP4, RAC1, RBMS3, RETREG1, RGS5, RIN2, RNF213, RORA, RP1, RP1L1, RREB1, RSPO3, RSRP1, SAE1, SAMM50, SBF1, SERPINA1, SESN1, SETD6, SETDB1, SH2B1, SH2B3, SHMT1, SHROOM3, SIAH2, SIGLEC9, SIRPA, SKI, SLC12A8, SLC22A3, SLC2A2, SLC2A4, SLC30A10, SLC33A1, SLC39A11, SLC43A1, SLX4IP, SMG6, SOX6, SP1, SPINT2, SRP14, ST6GALNAC3, TBC1D22B, TENM4, TGDS, TM6SF2, TMC4, TMEM106B, TMEM247, TMPRSS11E, TOR1B, TRIB1, TRIM5, UBE2D3, USP3, VEGFA, WDR91, ZBTB7C, ZFAND4, ZFP91, ZMIZ1, ZMIZ2, ZNF827

Column: CTM2-15-e70300-s002.xlsx-AST-GENE
Genes (18): ADAMTS9, ANO5, CELF2, ERLIN1, GOT1, HSD17B13, PARVB, PNPLA3, PZP, ROBO1, SAMM50, SERPINA1, SLC14A2, SLC30A10, SLC39A12, ST6GALNAC3, TM6SF2, ZP4

Column: CTM2-15-e70300-s002.xlsx-Scr-GENE
Genes (116): A1CF, ACP1, ACTN4, ADAMTS16, ADCY8, ADGRL2, ALDH7A1, ANXA9, AQP2, ARL15, ASTN2, ATXN2, ATXN2L, BBS1, BBS10, BBS9, BCAS3, BMP4, CA2, CACNA1S, CASR, CDK12, CEP89, CILK1, CNTN5, CPS1, CST3, CYP1A1, DAB2, DACH1, DDX1, DNAJC16, DPEP1, EDEM3, ENG, EPB41L3, ERCC8, ETV5, EXO1, EYA4, FGF23, GATM, GCKR, GSS, HOXD13, HOXD8, IGFBP5, INF2, INO80, JAG1, KCNJ1, KCNQ1, KDM4B, KRAS, LAMB2, LCAT, LRP2, LTBP1, MKKS, MMACHC, MPPED2, MUC1, NAT8, NECTIN1, NEU1, NFATC1, NSD1, ORC4, OTX2, PALB2, PHACTR3, PIK3R1, PIP5K1B, PKD2, PLCE1, PPM1J, PROKR2, PSTPIP1, RECQL4, RET, RHOC, RNF128, RNF152, RNF186, ROBO2, RSBN1L, SCARB2, SCNN1B, SEMA3A, SHROOM3, SKIL, SLC22A2, SLC25A45, SLC34A1, SLC47A1, SLC6A13, SLC6A19, SLC7A6, SLC7A9, SPEG, SPMIP3, STC1, STRA6, SYPL2, TBX2, TCERG1L, TFDP2, TSC1, TTC8, UBE2Q2, UMOD, USF2, VEGFA, WDPCP, WDR37, WDR72

Column: CTM2-15-e70300-s002.xlsx-TG-GENE
Genes (84): ABCA1, ABCG8, AFF1, AKR1C8, ALDH1A2, ANGPTL3, ANGPTL4, AOC1, APOB, APOC1, APOC3, ARL15, BNC2, BUD13, CAPN3, CCNL1, CD300LG, CELF6, CETP, CITED2, CMIP, COBLL1, CYP26A1, CYP7A1, DOCK7, DOK7, FADS2, FAM13A, FRK, FRMD5, FTO, FUT2, GALNT2, GCKR, GPAM, GPR180, HPN, HPR, INHBC, IRS1, KLF14, KLHL8, LACTB, LPL, MADD, MAFB, MAP1A, MET, METTL25B, MLXIPL, MPP3, MTARC1, MYRF, NAT2, NECTIN2, NFE2L3, NPC1L1, PABPC4, PCCB, PCNX3, PDXDC1, PEPD, PGS1, PIK3R1, PLA2G6, PNPLA3, REEP3, RIC8B, RSPO3, SLC22A1, SLC2A2, SLC39A8, SMIM20, ST3GAL4, STAB1, SUGP1, TBL2, TIMD4, TRIB1, TTC39B, VEGFA, ZNF335, ZNF646, ZPR1

Column: CTM2-15-e70300-s002.xlsx-LDL-GENE
Genes (98): ABCA1, ABCA8, ABCB11, ABCG8, AFF1, ALPK1, ANXA9, APOB, APOE, ATXN2, BNC2, BRCA2, BTN2A1, BUD13, CDSN, CETP, CITED2, CMTM6, COBLL1, CSNK1G3, CYP26A1, CYP7A1, DDX18, DHODH, DLG4, DNAH11, DNAJC13, DOCK7, DOK7, EHBP1, EVI5, EXOC3L2, FADS2, FN1, FRK, FUT2, GCKR, GIT2, GLI2, GPAM, GSTM4, HFE, HMGCR, HNF1A, HNF4A, HPR, IL6R, ILF3, INHBC, IRF2BP2, ITGB3, LDLR, MACO1, MAFB, MAP3K19, MAPKAPK5, MARCHF8, MDC1, MOG, MTARC1, MTMR3, MYLIP, MYRF, NAA25, NAT2, NECTIN2, NFE2L3, NPC1L1, NRM, NYNRIN, PFAS, PGS1, PLEC, POLR1G, PSRC1, SLC17A3, SLC22A1, SLC2A2, SMIM20, SNX5, SPTLC3, SPTY2D1, ST3GAL4, SUGP1, TCHP, TIMD4, TOMM40, TOP1, TRABD2B, TRIB1, TRPS1, UBASH3B, UBE2Z, UGT1A6, USP4, VLDLR, ZNF646, ZPR1

Column: CTM2-15-e70300-s002.xlsx-HDL-GENE
Genes (103): ABCA1, ABCA8, ADH5, AFF1, ALDH1A2, AMPD3, ANGPTL4, AOC1, APOB, APOC1, APOC3, ARL15, ATXN2, BNC2, BRCA2, BUD13, CAPN3, CCNL1, CD300LG, CETP, CITED2, CMIP, COBLL1, CPS1, CRPPA, CYP26A1, DAGLB, DGAT2, DOCK7, DOK7, DR1, ESR1, FADS2, FAM13A, FNBP4, FPR3, FRMD5, FTO, GALNT2, GPAM, GSK3B, HNF1A, HNF4A, ILRUN, INHBC, IRS1, KLF14, LACTB, LCAT, LDLR, LILRB2, LIPC, LIPG, LPL, LY6H, MADD, MAP1A, MARCHF8, MET, METTL25B, MPP3, MTARC1, MYRF, NECTIN2, NR1H3, OR4C15, OR4C46, PABPC4, PCCB, PCNX3, PDE3A, PDXDC1, PEPD, PGS1, PIK3R1, PLA2G6, PSKH1, PSRC1, RBM6, REEP3, RIC8B, RRAS2, RSPO3, SCARB1, SETD2, SLC39A8, SMIM20, SNTB1, SNX13, SPMIP7, STAB1, TBL2, TCAP, TRIB1, TRPS1, TTC39B, UBASH3B, UBE2L3, UBE3B, VEGFA, ZBTB42, ZNF335, ZNF648

Column: CTM2-15-e70300-s002.xlsx-PLT-GENE
Genes (105): ABCC4, ACAD10, ACTN1, AK3, AKAP10, ANKDD1A, APOH, ARFGAP3, ARHGEF3, ARVCF, ATXN2, BAD, BAK1, BAZ2A, BET1L, BRD3, CABLES1, CARMIL1, CBL, CD33, CD36, CDKN2A, CFAP251, CPS1, CUX2, DDHD1, DENND2B, DLK1, DNM3, DRC12, DUSP6, EGF, EHD3, ETV7, EXOC3L2, EXOC3L4, EXOC6, F2R, FABP6, FADS2, FCER1A, FEN1, GABBR1, GCKR, GCSAML, GFI1B, GP1BA, HBS1L, HEMGN, HLA-B, HLA-DOA, HSD17B13, IGF2BP2, IL38, IRF1, ITGA2B, ITPK1, JAK2, JMJD1C, KALRN, KIAA0232, LTBR, LY6G5C, LY75-CD302, MAP1A, MEF2C, MFN2, MICA, NFE2, PDIA5, PEAR1, PIK3CG, PLEC, PNPLA3, PRELID3B, PSMD13, PTPN11, RAD51B, RASGRP4, RASSF3, RCL1, RCOR1, RNF145, S1PR3, SATB1, SH2B3, SIRPA, SMG6, SYN2, TAOK1, THADA, THPO, TMCC2, TMEM50A, TMPRSS6, TP53BP1, TPM1, TPM4, TUBB1, VWF, WASL, ZFP36L1, ZFPM2, ZMIZ2, ZNF469
